Paper: PMC5487016
Source: Rummagene, which extracts columns of genes from supplementary tables. Genes are given as human symbols even where the study used another organism, and not in the table's order.

Column: pone.0179446.s007.xlsx-S5_Table-Unnamed_1
Caption: (**S5 Table**)  VEGAS2 output showing lists of genes ranked by p-value.(XLSX)  Click here for additional data file
Genes (31): ABCA12 ARSI CADM1 CAPN5 CNTN1 CPQ DNMT3B FAM184A FGFR2 GRM8 KHDRBS2 KLF3 LRRC61 MACROD2 MATN3 MFSD6 NEMP2 NRG3 NSG2 NUAK1 PACRG PDE4D PLCL2 ROBO2 SEC14L1 SLC35F3 SLC6A5 SPOCK1 TNS3 WWOX ZNF385D
